Gene lists read by software from the paper's tables and supplementary files (Rummagene). Names were converted to human gene symbols, whatever the organism studied; row order is not kept.

Genes (108): FOS HLA-DQA2 DYNLL1 DDIT3 JUNB ZFP36L2 CXCR4 GTF3A PHF11 MAP1LC3B JUND ZFAND5 ID2 CALM1 RCSD1 RNASET2 PDIA3 FTH1 KRT10 NT5C ARL6IP4 JTB SRSF2 FAAP20 RBM17 PLEKHF2 PPM1G DPP7 PPP3CC MBP PGLS CD47 TUBA1B TUBA4A MT2A GADD45B ARL5A RANBP1 EIF1B GRB2 SERP1 UQCRFS1 CDK2AP2 VIM IDS PFN1 DUSP2 TAGAP CITED2 IFRD1 PCBP2 SRSF3 RHOB MAF1 MARCKSL1 NFKBIA TUBB4B ACTB KLF10 JUN SRSF7 MCUB CD24 DNAJB1 SF3B1 MYLIP SYNGR2 CALHM6 ID3 SNX3 NSD3 C1QBP MT1X BACH2 IER2 TSPAN13 CDKN1A GUK1 BRD2 TMEM134 VCP PRELID1 GPR183 TRIR KLF2 PTP4A1 EIF4A3 PDE4B TOB1 HMGN1 CCDC85B COX5A ARL4A ANP32B PPP1R15A ISCU MIDN YWHAQ PITHD1 SERTAD1 ATP6V0C ITM2B H2AX TSPAN3 ATP5F1D RPS2 CKS2 PPP1CC
Column: 42003_2021_2859_MOESM6_ESM.xlsx-Supplementary_Data_4A-Supplementary_Data_4A_DEGs_in_NBC_between_postSU_and_preSU_groups; 42003_2021_2859_MOESM6_ESM.xlsx-Supplementary_Data_4A-Unnamed_7
Caption: Supplementary Data 4

Genes (73): CCDC85B H2AX SYNGR2 MT1X KLF2 ZFAND5 ANXA11 IFRD1 SERTAD1 GADD45GIP1 DNAJB1 GPR183 PGLS ATP6V0C RCSD1 RNASET2 SRSF7 UQCRFS1 CD47 RHOB BRD2 KRT10 NT5C COX5A SERP1 EIF5A MZT2B CDKN1A GTF3A PDE4B LBH MARCKSL1 MT2A CCND3 TOB1 PPP1R15A CHCHD10 MAP1LC3B GUK1 GRB2 CKS2 UBE2J1 ATP5F1D JUN IER2 R3HDM4 DUSP2 RPS2 CXCR4 ID3 FOSB ZFP36L2 PCBP2 RBM17 GADD45B NFKBIA FTH1 PFN1 ITM2B TUBB4B SNX3 ODC1 FOS JUNB MCUB HMGN1 PRELID1 PPP3CC C1QBP FAAP20 CALM1 ANP32B COTL1
Column: 42003_2021_2859_MOESM6_ESM.xlsx-Supplementary_Data_4B-Supplementary_Data_4B_DEGs_in_MBC_between_postSU_and_preSU_groups; 42003_2021_2859_MOESM6_ESM.xlsx-Supplementary_Data_4B-Unnamed_7
Caption: Supplementary Data 4

Genes (151): ICAM3 PPP1CC GYPC PTGES3 SYNGR2 MRPS34 ZFP36L2 KLF2 ATOSA TXNDC5 HNRNPA2B1 DDIT4 KDM5A IDH2 FLNA ATP6V1G1 ITM2B HNRNPDL IFITM1 YPEL3 MT1X RCSD1 MRPL41 FAM174C P4HB GTF2A2 ANXA11 GUK1 KMT2C GORASP2 MZT2B VAMP2 MCUB COX5A PIM2 FASTK AQP3 CCDC85B METTL26 MT-ND4L ERN1 BRD2 PLEKHF2 EIF5A TPST2 FCMR HMGB1 GNB2 POLDIP2 RAN ACADVL SRSF9 FTH1 JAK1 ITM2C CYBA TMX4 SRRM2 DPP7 STMN1 XRCC5 CHCHD10 RAD21 PDE4B PRELID1 ARL5A NCOR1 UBE2J2 EIF3E HYI H1-2 RALY MYDGF ATP5PB ODC1 IRF4 FKBP2 PFN1 MSL3 UQCR10 HSP90B1 TXNDC11 HLA-DQB1 KDELR2 TMEM160 DNAJC1 EIF4A3 PAGR1 SURF1 XBP1 RAB5IF HMGN1 YWHAZ ADA2 COX6A1 MAP1LC3B DAZAP2 FDX1 CHPF KRT10 TPI1 PDIA3 C1QBP RBM17 GNLY CD47 NFKBIA TOR3A ACBD3 ATP6V0C ISCU LDHA VIM GADD45B MT2A EIF2AK4 SERP1 CRELD2 DERL3 NDUFAF8 JUNB VAPA RANBP1 H2AZ2 UQCRFS1 UBE2G1 RNASET2 RCN2 ATP5F1D RPL30 RPS4Y1 TMA7 RPS2 POMP MZT2A OXR1 COTL1 NKG7 MRPS26 SLC25A5 HSPA8 HSPA5 SRSF4 ALDOA CHMP4B CRTAP PCBP2 CYC1 UBE2J1 JUN IFNGR2
Column: 42003_2021_2859_MOESM6_ESM.xlsx-Supplementary_Data_4C-Supplementary_Data_4C_DEGs_in_PC_between_postSU_and_preSU_groups; 42003_2021_2859_MOESM6_ESM.xlsx-Supplementary_Data_4C-Unnamed_7
Caption: Supplementary Data 4

Genes (163): ATRAID HP1BP3 ITM2B CALCOCO2 NCOR1 SH3BP5 PTPN18 UQCR10 PGLS NDUFS5 KRAS POLE4 KMT2E GRB2 ZFAND5 DNAJB9 SERTAD1 PA2G4 PTP4A1 MT1X CAMK1D EIF4A3 C9orf78 SEC61B SRSF2 H2AZ1 CHMP2A TSPAN3 FOSB HMGN1 CXCR4 TRAF3IP3 CCNL1 LRRFIP1 DDX21 ERAP2 ANAPC16 ZFP36L2 CCDC85B NDUFV2 PLEKHJ1 SNX3 KPNB1 MSN ATP6V0C LSM4 ZFC3H1 MITD1 TM9SF2 ACAP2 AFF4 WTAP MAGOH ATP5F1D PPP3CC VCP EIF5A RESF1 YBX1 GADD45B H2AX COXFA4 GUK1 COX5A VOPP1 RGS1 ATP6AP2 BRK1 TKT NT5C KRT10 MAP1LC3B RNASET2 ANXA11 COPS9 PRDX5 TBPL1 CD47 ANP32B FAM204A SERP1 LRP10 MCUB SZRD1 HSPA5 PIAS1 CALM3 MT-ND6 FOS AKIRIN2 NDUFV1 TMF1 DYNLL1 MYH9 PDIA3 CHLSN SNRPB2 CDKN1A DNAJC10 TUBB4B SNRNP200 ARHGAP27 CNN2 CHD9 BRD2 DUSP2 FCRL2 PRPSAP2 BUD31 ARL5A PPP1R15A PCBP2 ARL16 GGA2 WDR83OS TRIR DNAJA1 RTRAF PPP2R1A AZIN1 UTRN MAPK1IP1L IGBP1 PDLIM1 TWF2 KLF2 SF3B2 SYNGR2 RGS2 PLAC8 TUBA1B CD79B PHIP FTH1 ZNF207 PIP4K2A JUN KLF6 XPO1 RAC1 NFKBIA IER2 RPS27L DHRS7 JUNB PFN1 P4HB CNOT2 COTL1 PRELID1 RHOB RPS2 CDC37 RBBP4 UQCRFS1 CAPN2 BCL2A1 UCP2 MBNL1 SIVA1 TUBB2A GTF3A ODC1
Column: 42003_2021_2859_MOESM6_ESM.xlsx-Supplementary_Data_4D-Supplementary_Data_4D_DEGs_in_ABC_between_postSU_and_preSU_groups; 42003_2021_2859_MOESM6_ESM.xlsx-Supplementary_Data_4D-Unnamed_7
Caption: Supplementary Data 4

Genes (97): PRELID1 MAP1LC3B NHERF1 ZFAND5 CITED2 BTG2 CD47 LYZ PDIA3 TRIR NFKBIA ZC3H12A GPR183 COX5A ID2 FUS H2AX PCBP2 KLF2 FOS KRT10 XBP1 DYNLL1 PPP3CC IFNG DNAJA1 P4HB ACTB TLE4 MT1X MARCKSL1 PGLS SRSF3 IFRD1 HMGN1 TUBA4A ATP5F1D UQCRFS1 ATP6V0C DYNLT1 PITHD1 DUSP2 JUNB TNF GUK1 MBP EIF5A TUBA1C NDFIP1 TUBB4B CKS2 BRD2 FOSB GRB2 AMD1 MYLIP RPS2 PPP1R15A LBH SERTAD1 ZFP36L2 IER5 MT2A CCL4 MCUB SERP1 MT1E ANP32B MZT2B HEXIM1 IER3 WSB1 PIM1 PPM1G ABHD5 ITM2B ZFP36 CCDC85B EIF4A3 IER2 KLF6 POLR2A JUN TMEM160 FTH1 DDIT3 PFN1 GADD45B S100A9 SRSF7 RHOB VIM GTF3A SRSF2 ANXA11 DUSP1 CALM1
Column: 42003_2021_2859_MOESM3_ESM.xlsx-Supplementary_Data_1A-Supplementary_Data_1A_DEGs_in_TC_between_postSU_and_preSU_groups; 42003_2021_2859_MOESM3_ESM.xlsx-Supplementary_Data_1A-Unnamed_7
Caption: (P value <0.05, |Log2FC| <0.25). The detailed DEGs dataset was provided in Supplementary Data **1**  Supplementary Data 1

Genes (80): COX5A RPS2 CD47 ITM2B ANP32B ZFP36L2 ZFAND5 DUSP2 UBE2J1 RANBP1 CDKN1A SRSF7 PFN1 IFRD1 SERP1 TOB1 SNX3 GPR183 PDIA3 CALHM6 ANXA11 KLF2 CCDC85B ARL5A PLEKHF2 DDIT3 RNASET2 FOSB PCBP2 H2AX ATP5F1D GUK1 MT2A MCUB TSPAN13 COTL1 PGLS RCSD1 KRT10 BRD2 PPP3CC TAGAP DNAJB1 MAP1LC3B GADD45B EIF4A3 NFKBIA JUN JUNB TUBB4B HMGN1 PPP1R15A TRIR PRELID1 CITED2 RBM17 CKS2 IER2 GRB2 SYNGR2 MT1X GADD45GIP1 CHCHD10 ATP6V0C FTH1 ARL6IP4 RHOB CXCR4 SERTAD1 ID3 C1QBP MZT2B GTF3A MARCKSL1 UQCRFS1 NT5C DYNLL1 CALM1 PDE4B FOS
Column: 42003_2021_2859_MOESM3_ESM.xlsx-Supplementary_Data_1B-Supplementary_Data_1B_DEGs_in_BC_between_postSU_and_preSU_groups; 42003_2021_2859_MOESM3_ESM.xlsx-Supplementary_Data_1B-Unnamed_7
Caption: (P value <0.05, |Log2FC| <0.25). The detailed DEGs dataset was provided in Supplementary Data **1**  Supplementary Data 1

Genes (127): DUSP2 YBX1 TRIR CITED2 FAAP20 FUS ACAP2 GZMB PGLS PIM1 GADD45B DNAJA1 POLR2A RPS2 TUBA1A ARL6IP4 MAP1LC3B SERTAD1 SRSF2 DPP7 AMD1 PRELID1 PPM1G FOSB JAK1 ITM2B HMGN1 TLE4 LBH H2AX JUNB MATK IER2 EIF5A ARF5 IFRD1 MT1E CXCR4 IFNG PYURF CD47 EIF4A3 GNB2 CKS2 TMEM160 ABHD5 JUN PPP1R15A WSB1 PITHD1 IDH2 KLF6 SRSF7 GRB2 MT2A ZFP36 ARL5A ACTB SERP1 KLF2 CSRNP1 P4HB MYLIP SH2D2A TUBA4A ACTG1 NDFIP1 DNAJC1 PPP3CC TBX21 CCND3 MT-ND4L CD69 DYNLL1 MRPL41 ANXA11 IGFBP7 TUBB4B ARPC5L FOS TOB1 FTH1 CALM1 NT5C ANP32B VIM DNAJB1 GUK1 PCBP2 NFKBIA PFN1 PRSS23 PDIA3 NCOR1 DUSP1 COX5A LYZ XBP1 RBM17 PTGER2 GTF3A SNX3 DDIT3 MARCKSL1 ZFP36L2 BTG2 ATP5F1D ZFAND5 ID2 KRT10 IER3 RAB5IF UQCRFS1 ATP6V0C MT1X JTB TSC22D3 RHOB RANBP1 CCDC85B ADRB2 IER5 GADD45GIP1 RASSF1 BRD2 MBP H2AC25
Column: 42003_2021_2859_MOESM3_ESM.xlsx-Supplementary_Data_1C-Supplementary_Data_1C_DEGs_in_NK_between_postSU_and_preSU_groups; 42003_2021_2859_MOESM3_ESM.xlsx-Supplementary_Data_1C-Unnamed_7
Caption: (P value <0.05, |Log2FC| <0.25). The detailed DEGs dataset was provided in Supplementary Data **1**  Supplementary Data 1

Genes (68): THBS1 CFD CCL4L2 ID2 AP1S2 ATP6V0C PYCARD ZFAND5 UBE2D1 UQCRFS1 EGR1 CALM1 ITM2B KLF2 MT1G FOS BTG2 NFKBIZ CXCL2 FOSB SNX3 DUSP1 CITED2 PPP1R15A ANP32B PRELID1 GUK1 MT2A JUND CCL4 G0S2 MT1X MT1F FTH1 LYZ MYLIP ATP5F1D NICOL1 PTGS2 JUN MT1E EGR2 NFKBIA RPS2 KLF6 SERP1 ACTB CXCL8 TSC22D3 HBEGF TNF RPS4Y1 GADD45B PGLS CST3 PPDPF PFN1 COX5A CCL3 RAB5IF VIM CHMP1B IER3 ZFP36L2 CCDC85B IL1B MAP1LC3B PCBP2
Column: 42003_2021_2859_MOESM3_ESM.xlsx-Supplementary_Data_1D-Supplementary_Data_1D_DEGs_in_MC_between_postSU_and_preSU_groups; 42003_2021_2859_MOESM3_ESM.xlsx-Supplementary_Data_1D-Unnamed_7
Caption: (P value <0.05, |Log2FC| <0.25). The detailed DEGs dataset was provided in Supplementary Data **1**  Supplementary Data 1

Genes (64): JUNB FOS EIF5 AP1S2 ALKBH7 RNF130 ATP6V0C TNF GUK1 RPS2 S100A9 VCAN CRTAP TSPO ARL4C IER3 HMGN1 PGLS PLK2 KLF6 S100A8 MT-ND4L SYNGR2 IFRD1 MT1E DUSP1 TSC22D3 RHOB VIM ACTB ITM2B BRD2 PLAC8 CXCL8 PCBP2 PYCARD PRELID1 ATP5F1D JUN ID2 CST3 PFN1 VSIR IL1B CCDC85B IRF4 DNAJA1 SERP1 GADD45B UQCRFS1 COX5A MT1X MYLIP IER2 MT2A ZFP36L2 ANP32B CALM1 NFKBIA ARL6IP4 DDIT3 MT1G COTL1 ID1
Column: 42003_2021_2859_MOESM3_ESM.xlsx-Supplementary_Data_1E-Supplementary_Data_1E_DEGs_in_DC_between_postSU_and_preSU_groups; 42003_2021_2859_MOESM3_ESM.xlsx-Supplementary_Data_1E-Unnamed_7
Caption: (P value <0.05, |Log2FC| <0.25). The detailed DEGs dataset was provided in Supplementary Data **1**  Supplementary Data 1

Genes (74): BTG2 RPS2 G0S2 CCL3 ACTB CCDC85B FTH1 ITM2B GUK1 SERP1 ANP32B JUN ZFP36L2 MYLIP PCBP2 NFKBIZ PYCARD KLF2 JUND KLF6 CFD TMEM160 UQCRFS1 PGLS MAP1LC3B IER3 VIM NFKBIA CCL4 CITED2 FOSB ATP6V0C LYZ NICOL1 ZNF331 PFN1 MT1X ID2 COTL1 CXCL8 TNF FOS RPS4Y1 CHMP1B ATF3 RAB5IF IL1B MT1F HBEGF GADD45B UBE2D1 CXCL2 AP1S2 PTGS2 CXCL3 PPP1R15A THBS1 EGR2 RNF130 PPDPF TSC22D3 CST3 CCL4L2 CALM1 PRELID1 MT1E ATP5F1D MT1G DUSP1 SNX3 MT2A EGR1 ZFAND5 COX5A
Column: 42003_2021_2859_MOESM7_ESM.xlsx-Supplementary_Data_5A-Supplementary_Data_5A_DEGs_in_cMC_between_postSU_and_preSU_groups; 42003_2021_2859_MOESM7_ESM.xlsx-Supplementary_Data_5A-Unnamed_7
Caption: Supplementary Data 5

Genes (67): IFRD1 FOS PFN1 TIMP1 FOSB CITED2 MT1X JUN ATP6V0C RPS2 MT1E CKS2 CHMP1B ZFAND5 SYNGR2 CD47 PYCARD JUNB DUSP1 PRELID1 COTL1 POLR2A FUS CXCL8 CALM1 IER2 MAFB KLF6 ATP5F1D VIM GADD45B NFKBIA GUK1 SERTAD1 ZFP36L2 PPP1R15A CST3 UQCRFS1 MYLIP RNF130 COX5A FTH1 TSC22D3 PGLS MT1G WSB1 KLF4 SRSF7 BRD2 TUBB4B ID2 ANP32B MT2A CCDC85B AMD1 RHOB AP1S2 ITM2B CHCHD10 G0S2 CFD MAP1LC3B DYNLL1 SERP1 NEU1 TNF RBKS
Column: 42003_2021_2859_MOESM7_ESM.xlsx-Supplementary_Data_5B-Supplementary_Data_5B_DEGs_in_nMC_between_postSU_and_preSU_groups; 42003_2021_2859_MOESM7_ESM.xlsx-Supplementary_Data_5B-Unnamed_7
Caption: Supplementary Data 5

Genes (59): FTH1 FKBP1A LYZ CCL4L2 DUSP1 EIF4EBP1 TSC22D3 MT2A GADD45B CXCL8 ATP1B3 TNF CCL3 KLF6 PPP1R15A LIPA BTG2 GPR183 FOSB HBEGF DNAJB1 NFKBIA CKS2 CITED2 ZNF331 FOS PPDPF MYLIP DUSP2 VIM ACTB WSB1 MT1E PTGS2 RUNX3 MT1X EGR1 APOBEC3A CYP1B1 MT1G PPBP ARL4C JUN OSM EGR2 PYCARD TSPO TUBB4B C1QA DDIT4 SRSF7 S100A10 HLA-DQA1 HERPUD1 IER3 NFKBIZ THBS1 CCL4 CALM1
Column: 42003_2021_2859_MOESM7_ESM.xlsx-Supplementary_Data_5C-Supplementary_Data_5C_DEGs_in_iMC_between_postSU_and_preSU_groups; 42003_2021_2859_MOESM7_ESM.xlsx-Supplementary_Data_5C-Unnamed_7
Caption: Supplementary Data 5

Genes (162): SPON2 TUBA4A TRIR PRPF40A PWP1 SS18L2 PPP1R15A GHITM BRD2 RPN2 CRBN TALDO1 SRSF7 PTPRC STRAP BTG1 HSD17B11 TSC22D3 DIP2A LYAR S1PR1 SSH2 SELL AMD1 GUK1 MRPL47 ID2 IKZF1 MAP1LC3B ZRANB2 JUND DNTTIP2 SERP1 ZEB2 RAB29 IL18R1 FTH1 CWC15 SAT1 IER3 CALM1 CKS2 CCDC69 MBP AOAH BUB3 PIK3IP1 CALM3 NFKBIZ H2AX ZFAND5 CCDC85B LBH TLE4 PDIA3 SMARCE1 TUBA1B ITM2B ATP6V0C RPS2 NHERF1 FUS CAPG EOMES DEK ZFP36 IFRD1 COX5A ARF5 SMAP2 TUBA1A RGS2 KLF2 NCR1 MT1X JUN ZFP36L2 ZC3H12A KHDRBS1 SERTAD1 FCGR3A RPS19BP1 CLNS1A JUNB DYNLT1 TMC6 NFKBIA DNAJB1 SRP19 MATK MT-ND4L KLF6 WASF2 WSB1 EIF5A GADD45B SPTBN1 PFN1 CCS CALR DYNLL1 ITGB7 IER2 PDCD6 IL10RA VAMP8 ZNF207 CD300A SNX3 PTPN6 CD47 ACTB XBP1 EIF3F CYCS DNAJB6 CLSTN3 IER5 SAT2 HMGN1 JTB FOSB POLR2A HSP90AB1 NDUFA3 C12orf57 RPS6KB2 ANKRD12 MT2A TUBB4B NDUFA11 ACTG1 CCDC59 CD69 YBX1 DUSP2 FOS GTF3A SRRM2 RCSD1 EIF6 ABT1 RHOB FLOT1 DDX6 SMAP1 MAT2A NOC2L EIF5 RASSF5 MCL1 CDK2AP2 TTC14 RHOG DDIT3 ATP8B4 OSTF1 VIM CITED2 PCBP2 DUSP1 ISCA1
Column: 42003_2021_2859_MOESM5_ESM.xlsx-Supplementary_Data_3A-Supplementary_Data_3A_DEGs_in_NK1_between_postSU_and_preSU_groups; 42003_2021_2859_MOESM5_ESM.xlsx-Supplementary_Data_3A-Unnamed_7
Caption: Supplementary Data 3

Genes (133): ANXA11 WSB1 RBM17 SNX3 CDC42EP3 VIM UCP2 SERTAD1 KLF6 PFN1 FUS RPS2 SPON2 NCOR1 IER5 EIF5 MRPL41 PITHD1 JUN DYNLT1 RANBP1 DPP7 FTH1 FOSB EIF3F TUBA1A NT5C P4HB VCP PDIA3 MATK DDIT3 FAAP20 MIB2 MARCKSL1 ID2 MYLIP TUBB4B ADRB2 MT-ND4L PGLS CCDC85B HMGN1 MT-ND3 MYDGF EIF4A3 ARF5 DYNLL1 COX5A PPM1G GYPC FLOT1 CCL3 ANP32B AOAH BRD2 IFRD1 CITED2 IDH2 RAB5IF ACTG1 KLF2 PAXX GTF3A MAF1 SRSF2 TSC22D3 MT1X MAP1LC3B IFNG PRSS23 CXCR4 H2AX PNRC1 PYCARD NFKBIA ABHD17A JTB ZFAND5 TPM4 ABHD5 ATP6V0C GUK1 ARPC5L FOS MRPS34 CD47 MT2A RASSF1 MT1F VASP TUBA4A CKS2 PYURF DUSP1 CALM1 GADD45B TLE4 PPP3CC TBX21 TOB1 PTGER2 TMEM160 ACTB GADD45GIP1 PPP1R15A ZFP36L2 DNAJB1 EIF5A SERP1 XBP1 JUNB SRSF7 MT1E PRELID1 UQCRFS1 GRB2 IGFBP7 IER2 CCND3 H2AC25 SDF2L1 MBP REX1BD ITM2B TRIR CCL4 RHOB NHERF1 DUSP2 PCBP2 PDCD6 ARL6IP4
Column: 42003_2021_2859_MOESM5_ESM.xlsx-Supplementary_Data_3B-Supplementary_Data_3B_DEGs_in_NK2_between_postSU_and_preSU_groups; 42003_2021_2859_MOESM5_ESM.xlsx-Supplementary_Data_3B-Unnamed_7
Caption: Supplementary Data 3

Genes (164): IER3 ARL6IP4 STUB1 IER5 PTP4A1 H2AX NFKBIA FOSB ID2 NSD3 MARCKSL1 MRPL41 ARL5A IFRD1 BRD2 IER2 RANBP1 NT5C ACTG1 UQCRFS1 KLF2 NDUFAF8 ZC3H12A ODC1 S100A9 GADD45GIP1 ATP5F1D ACTB DDIT3 GTF3A SMCHD1 FTH1 HMGN1 NFKBIZ DNAJA1 PNPLA2 PRELID1 B4GALT1 MT1E C1QBP RCN2 ZFAND5 PFN1 MZT2B PRSS23 FOS RNF126 SERP1 METTL9 ANP32B YBX1 FAM174C CITED2 MAP1LC3B TMEM160 TOB1 MYLIP ATP6V0C GADD45B STK17A SERTAD1 DUSP1 CD69 ABHD5 DEK LRRFIP1 CCDC85B RHOB NCOR1 SOCS1 CCND3 CYC1 ARF5 SRSF7 JAK1 XBP1 TUBB4B BTG2 CD47 MBP ID1 LYZ SNX3 ZFP36 IDH2 LBH SDF2L1 GRB2 SRSF2 ZYX POLR2A ANXA11 MT2A EIF4A3 MT-ND4L TUBA4A RAC1 MAF1 ZFP36L2 UBE2S COX5A DNAJB1 PYURF MCL1 SQSTM1 ITM2B MT1X JUN NDFIP1 DUSP2 DNAJC1 TSC22D3 EIF5A P4HB AP1S2 KLF6 PITHD1 JUNB CKS2 PDIA3 FAAP20 PPP2CA PTGER2 SH2D2A PPP1R15A H2AZ2 PPP3CC TRIR RAB5IF WSB1 SRSF9 GUK1 GNB2 RBM17 ARPC5L TBX21 RASSF1 BTG1 VIM PIM1 RPS2 EFHD2 MATK DPP7 BAG1 TGFB1 KRT10 IFNG ARL2BP PGLS JTB ACAP2 RCSD1 TUBA1A GZMB PCBP2 TLE4 IGFBP7 PPM1G NR4A2 CDK17 CSRNP1 FUS AMD1
Column: 42003_2021_2859_MOESM5_ESM.xlsx-Supplementary_Data_3C-Supplementary_Data_3C_DEGs_in_NK3_between_postSU_and_preSU_groups; 42003_2021_2859_MOESM5_ESM.xlsx-Supplementary_Data_3C-Unnamed_7
Caption: Supplementary Data 3

Genes (95): EIF4A1 PPP1R15A HERPUD1 SUMO3 SKAP1 CKS2 AOAH MT-ATP8 CITED2 TLE4 ID2 KLF6 CALR ABHD5 DDIT3 WSB1 ALKBH7 KHDRBS1 PYCARD CXCR4 TMED2 KLRC3 FUS RBM3 TOB1 KLRC2 ARPC5L TSC22D3 MT-ND4L IER5 JUNB NFKBIA VAMP2 HBA1 VIM H2AC25 LIME1 H2AX MT-ND3 POLR2A DUSP1 MAP1LC3B GTF3A PDCD6 CD320 LYZ JUN ACTB DDIT4 EIF5 RPS2 SPON2 PTGDS PRKCH REX1BD GUK1 SH2D2A PAXX MT1X MT2A ARPC4 PPDPF CALM1 TKTL1 GZMB HMGN1 AMD1 DYNLL1 SERTAD1 DNAJB1 BRD2 GYPC SRSF7 PFN1 NDUFB10 ADRB2 ZFP36L2 SRSF2 FOSB ARIH2 IER2 FTH1 CCDC85B TUBA1B SARAF IFRD1 CD99 PTGDR TUBA4A GADD45B BBLN LBH FOS TUBB4B IFNG
Column: 42003_2021_2859_MOESM5_ESM.xlsx-Supplementary_Data_3D-Supplementary_Data_3D_DEGs_in_NKS_between_postSU_and_preSU_groups; 42003_2021_2859_MOESM5_ESM.xlsx-Supplementary_Data_3D-Unnamed_7
Caption: Supplementary Data 3

Genes (383): CHST4 PXK SERPINF2 ATRN CD40LG CD180 IL5RA PTAFR XCR1 CCR1 SMAD1 NOX4 IL2RA APOL3 HYAL1 NTRK2 ASS1 CXCL2 F8 TLR7 NDST1 CCL11 NLRC4 EPHX2 ADGRE5 AOC3 HP APCS DAB2IP PRKCQ HDAC5 MYD88 CXCL13 NFATC4 PIK3CD PROK2 TICAM1 GATA3 AKT1 CCL17 ORM2 NOX1 F2R PYCARD HMGB1 SERPINA1 IL34 STAT5B THBS1 TNIP3 SIGLEC1 NFE2L1 RELB FPR2 TNFRSF4 CCR2 MAPKAPK2 KCNJ10 CCL25 HNRNPA0 LYN CXCL9 TNIP2 IRGM CXCL10 CCL24 PRKCZ S100A9 SCUBE1 CRP TLR10 HYAL3 ABCF1 CXCL6 SEMA7A CCL21 CCR7 LTB4R CEBPA ITGB2 TNFSF4 ADORA3 MEP1B MBL2 NMI CCL7 APOL2 CARD18 UGT1A1 CHI3L1 HRH1 MAP2K3 IL1A TLR8 SCG2 AHCY IL1RN NOTCH2 F2RL1 IL27 AHSG ORM1 PARK7 REL LY96 NLRP4 CD40 RELA VCAM1 KLRG1 IL1B ELANE MECOM S1PR3 KNG1 LTA4H NUPR1 ADGRE2 NFKB1 NPFF APOC3 S100A8 CCR5 F2 CCL23 CCL19 IL9 BLNK CYSLTR1 LAT RPS6KA5 CCR3 CCL2 PTGDR IL22 GPER1 FFAR3 NFKB2 IL17F AIMP1 CHUK AIF1 STAT3 CXCL5 SAA2 PLGRKT CEBPB IL24 CXCL8 IFI16 CCL20 RIPK2 CCL8 SYK NFKBID GJA1 PIK3CG DEFB1 PRDX5 MEFV PLA2G2E CAMK4 KIT PRKD1 NCF1 IL36R CXCL3 THEMIS2 CXCR2 SELE IL20 RARRES2 IL36A IL23A ANXA1 C5AR2 PLAA CXCL1 IL10RB ITGB6 CCL5 NGF F12 AK7 CCL26 GGT5 H2BC1 BMP2 SGMS1 IL17B TSC2 PTX3 BMP6 CLEC7A CALCA GPR68 PSTPIP1 TUSC2 SERPINA3 AFAP1L2 CD14 KL FOS HDAC9 ICAM1 CDO1 PTGS1 IKBKG ELF3 ACKR2 CD163 AIM2 TP73 IL17D ADORA2A CSF1 AOAH F11R PLSCR1 CCRL2 TNF INS C3AR1 REG3A IL17C IL19 LYZ CCL13 CXCR3 MMP25 FN1 OLR1 CCL18 IL5 IL26 SPHK1 SPP1 ALOX15 ACVR1 IGFBP4 IL37 IL10 IL36B PLP1 TLR2 IL6 PTGER3 TIRAP ITGAL AGTR2 B4GALT1 TGFB1 CXCL11 TACR1 IL20RB TNFAIP6 NCR3 BMPR1B NRROS NFX1 IL17RE RPS6KA4 TLR9 SLC11A1 MGLL CXCR4 TBK1 CRH UCN SIGIRR IL36G KDM6B CYP4F11 IKBKB TNIP1 NOS2 APOA2 NOTCH1 BCL6 LIPA IFNA2 PPBP TLR1 RBPJ ITIH4 IL6R TLR6 BDNF ADAM8 MS4A2 SAA1 CRHBP ADRA2A PLA2G2D IL25 HCK RAC1 LXN IL18 CHST2 TSPAN2 MIF TPST1 IL17A IRAK2 ITCH NFATC3 SAA4 NOD1 NFRKB C3 NAIP AZU1 SDC1 SELP HDAC4 TOLLIP VNN1 PNMA1 NLRP3 BDKRB2 SCN9A AOX1 CAMK1D ECM1 S100A12 MRGPRX1 P2RX7 TNFRSF1A CYBB TBXA2R TRIL CCL3 C5 JAK3 IL15 CELA1 IL18RAP OGG1 LBP CNR2 C5AR1 CXCR1 ACKR1 TLR5 TLR3 AXL CCL22 CXCR6 PLA2G4C CCR4 PRCP CHST1 PTGES REG3G ZNF580 STAB1 GAL TNFAIP3 CSF1R PDPN BDKRB1 CYBA NFKBIZ NFAM1 LIAS PTGS2 OPRM1 HRH4 TAC1 TNFRSF1B ADORA1 AGER PF4 RASGRP1 IL13 IL23R PF4V1 CCL16 LY86 KRT16 IL1RAP PARP4
Column: 42003_2021_2859_MOESM9_ESM.xlsx-Supplementary_Data_7A-Supplementary_Data_7A_Gene_sets_used_for_inflammatory_response_score_calculation
Caption: corresponding genes. Functional signature with the full gene list is provided in Supplementary Data **7**  Supplementary Data 7

Genes (74): CCNA2 H2BC12 CDKN2D H2AC14 UBE2C H2BC21 H2AC6 NFKB1 CDKN2C H2BC17 RELA H3C15 UBC IGFBP7 CDKN2B H2BC13 MAPK1 H2AX CXCL8 MAPK7 ANAPC5 ANAPC4 CDKN1A CDK4 CEBPB CDKN2A H2BC3 H2BC1 H2BC5 RPS6KA1 H2BC9 FOS CDC27 H2AC7 H2BC15 ANAPC10 ANAPC7 H2AC4 H2BC26 UBB RPS27A H2BC14 RPS6KA2 IL6 EHMT2 ANAPC1 CDC23 UBE2D1 ANAPC2 CDC16 ANAPC11 FZR1 H2AC20 MAPK3 CDKN1B IL1A UBE2E1 H2AC18 H3C1 H4C1 H2BC12L H3-3A CDK6 CDC26 H2AB1 H2AZ1 H2BC11 STAT3 EHMT1 CCNA1 JUN CDK2 UBA52 RPS6KA3
Column: 42003_2021_2859_MOESM9_ESM.xlsx-Supplementary_Data_7B-Supplementary_Data_7B_Gene_sets_used_for_SASP_score_calculation
Caption: corresponding genes. Functional signature with the full gene list is provided in Supplementary Data **7**  Supplementary Data 7

Genes (205): PPARA RNF7 SOD1 EDN1 CYP1A1 S100A8 ADIPOQ CCL11 THBS2 IKBKB DDIT3 TXN MAPK9 IFNG PDGFA HSBP1 TRPV1 EPO SLC30A10 NOS2 ALDH2 PON1 ESR2 UROD LEP AQP4 SLC30A3 IL5 TGFB1 MAP2K1 TRPC6 PDGFB SLC7A11 PXN FAS BCAR1 AKR7A2 TLR4 IL2 XIAP BCL2 IER3 IL18 PKM TNF UCP3 CAT NAMPT SPTAN1 MT2A NOS1 RAC1 PPARGC1A IL6 COL6A1 S100A7 XDH HIF1A BMI1 HSPB1 FN1 ELANE ODC1 SDC2 AGT HGF AGER EIF2A CCL5 SNCA GFAP CBS ZNF143 RALA EGR1 AGRN HMOX1 CASP8 MAPK11 MAPK14 STAT3 MMP9 PRKG1 BID PRKCE PRKAA2 PINK1 CAV1 NFAT5 KHK AHR NFKBIB FTH1 GCLM CYBA CXCL2 MAP3K5 NDUFS4 LDHA CXCR3 AR HSPD1 GCLC PLD2 BIRC3 HBEGF MMP2 PDX1 NGB ATP6V0C MMP1 PTK2 FGFR2 XRCC1 MYC PRKCD MAP3K7 NOX1 SHC1 TNFSF10 MT-ATP6 NFE2L2 UCP1 PRKAA1 TP53 ATP6V1A XBP1 ABCB6 CTNNB1 KCNH2 ATF6 TXNIP CD44 PTGS1 PML MAP2K4 ATF4 SRC BIRC5 IFNB1 IL1B LHB UCP2 MTOR CD28 TYR CD40LG MAPK8 EGFR CSF2 NDUFA13 MGST1 ATP13A2 TRAP1 PPARG BECN1 MAPK10 MAPK1 STK17A NCF1 CXCL9 PRKCA CASP7 S100B PLD1 APEX1 CCR5 MCL1 GLUL AKR1C1 JUN ACO2 APP CCND1 IGF1 PTMA SOD2 CASP9 CYP2E1 IRF1 PRNP CCL2 DAG1 MAPK3 PRDX6 FASLG FOS H2AX LGALS1 NFKBIA B2M PARP1 AIFM1 EDNRA NGF AKR1C2 ALOX5 PTGS2 BIRC2 SIRT1 NOS3 PRODH HRAS CASP3 AKR1B1
Column: 42003_2021_2859_MOESM9_ESM.xlsx-Supplementary_Data_7C-Supplementary_Data_7C_Gene_sets_used_for_ROS_score_calculation
Caption: corresponding genes. Functional signature with the full gene list is provided in Supplementary Data **7**  Supplementary Data 7

Genes (70): SARAF WSB1 VSIR GYPC H4C3 GTF3A GPR183 S100A10 SLC2A3 DYNLL1 CALM1 TRIR EIF5A EIF5 DDIT3 HERPUD1 HMGN1 SERTAD1 CCDC85B FOS MCUB IFRD1 MT2A ZFAND5 HEXIM1 ATP5F1D ZFP36L2 CITED2 NFKBIA EIF3F SRSF2 RPS2 GADD45B H2AX JUN ITM2B MAL MARCKSL1 SERP1 ACTB FTH1 KLF6 BRD2 DUSP2 TUBA1A PCBP2 NDFIP1 TUBA4A JUNB TUBB4B MAP1LC3B VAMP2 TSC22D3 ALKBH7 MT-ND4L ANP32B GUK1 PPP1R15A ATP6V0C VIM ID2 PFN1 UBC DUSP1 FOSB SRSF7 IER2 MT1X ZFP36 TOB1
Column: 42003_2021_2859_MOESM4_ESM.xlsx-Supplementary_Data_2A-Supplementary_Data_2A_DEGs_in_CD4_Naive_between_postSU_and_preSU_groups; 42003_2021_2859_MOESM4_ESM.xlsx-Supplementary_Data_2A-Unnamed_7
Caption: Supplementary Data 2

Genes (74): MT-ND4L TNFAIP3 NFKBIA MT-ND4 FUS CDK2AP2 CD99 PAXX ECHDC2 GNLY IER2 PIM2 FBXW5 IL10RA PHTF2 TSC22D3 VIM SYNGR2 JUN CD69 VSIR PPP1R15A ANXA1 BBLN CALM1 LBH LY6E RPS4Y1 GYPC DIMT1 ILF3 KLF6 VAMP2 NDUFB10 HERPUD1 S100A10 ACTB MT2A SRSF7 POLR2A EIF5 WSB1 FOS ID2 UBXN4 APBB1IP EIF3F LIME1 LIMD2 RPS29 PPDPF IFRD1 FTH1 NT5C3A BRD2 YWHAQ TUBA1B ALKBH7 GPR183 TUBB4B SERTAD1 AQP3 SARAF CXCR4 TSPO TSHZ2 CALR TMED2 SLC75A1 RER1 DYNLL1 UPF3A GADD45B GADD45G
Column: 42003_2021_2859_MOESM4_ESM.xlsx-Supplementary_Data_2B-Supplementary_Data_2B_DEGs_in_CD4_TCM_between_postSU_and_preSU_groups; 42003_2021_2859_MOESM4_ESM.xlsx-Supplementary_Data_2B-Unnamed_7
Caption: Supplementary Data 2

Genes (82): COTL1 TLE4 SRSF7 SERP1 DUSP2 ANXA11 TNFAIP3 MT1E ID2 EIF4A3 DNAJA1 SERTAD1 DDIT3 ZFP36 TNF IER2 JUNB LYZ FTH1 ZC3H12A PFN1 PDIA3 MZT2A GADD45G TUBB4B RPS2 ANP32B ZFAND5 AMD1 CD47 IFRD1 TUBA4A MGAT4A GTF3A H3-3B MZT2B PGLS BRD2 HMGN1 IL17RA MBP ZFP36L2 JUN CITED2 RGCC MARCKSL1 ITM2B MCUB SRSF3 DYNLT1 MYH9 TUBA1C WSB1 IER5 CKS2 LBH MT2A CXCR4 PCBP2 ACTG1 IER3 AHNAK GPR183 PIM1 RORC NDFIP1 FOSB CDKN1A MAP1LC3B IL6ST DYNLL1 IRF1 GADD45B ATP5F1D UQCRFS1 H2AX MT1X FOS S100A9 GUK1 CCDC85B NFKBIA
Column: 42003_2021_2859_MOESM4_ESM.xlsx-Supplementary_Data_2C-Supplementary_Data_2C_DEGs_in_CD4_TEM_between_postSU_and_preSU_groups; 42003_2021_2859_MOESM4_ESM.xlsx-Supplementary_Data_2C-Unnamed_7
Caption: Supplementary Data 2

Genes (110): GADD45G METTL9 FOSB CTSW DYNLT1 MZT2B HERPUD1 BRD2 TSC22D3 CCDC85B TGFB1 PDIA3 NAAA ZC3H12A RPS2 SYNGR2 ZYX GRB2 KLF6 JUNB LIME1 IL10RA SERTAD1 PGLS PFN1 AP1S2 SRSF7 NCOR1 EIF4A3 SERP1 VIM RBM17 LMNA PCBP2 DDX6 AMD1 DUSP2 NFKBIA SRSF3 MAP1LC3B IL6R ITM2B PPP1R15A JUN PPM1G IER2 DDIT3 MCUB LYZ NT5C MARCKSL1 PRELID1 IFRD1 CKS2 TNFRSF1B DUSP1 TUBB4B MYLIP GUK1 MT2A RNASET2 ID2 TMEM160 TUBA1C GZMA AQP3 CITED2 GADD45GIP1 CD47 TUBA1B MT-ND4L CMTM7 NDFIP1 TUBA4A MRPL41 DNAJA1 FOS GADD45B ANXA11 H2AX R3HDM4 ATP6V0C ZFAND5 MZT2A POLR2A EIF5A CCL5 GZMK ANP32B COTL1 COX5A TIGIT VSIR STAT3 FTH1 ATP5F1D HMGN1 MT1E PIM2 UQCRFS1 CALM1 ZFP36 ZFP36L2 MT1X H1-4 GYPC DEK CALM3 WSB1 RCSD1
Column: 42003_2021_2859_MOESM4_ESM.xlsx-Supplementary_Data_2D-Supplementary_Data_2D_DEGs_in_CD4_Treg_between_postSU_and_preSU_groups; 42003_2021_2859_MOESM4_ESM.xlsx-Supplementary_Data_2D-Unnamed_7
Caption: Supplementary Data 2

Genes (52): ZFP36L2 SERP1 CITED2 MT1X NDFIP1 DNAJA1 AMD1 HERPUD1 SRSF7 SLC2A3 FOSB GTF3A IFRD1 RPS2 SRSF2 JUN HEXIM1 PPP1R15A CCDC85B GRB2 H4C3 TUBA1A RPS20 DYNLL1 WSB1 MYH9 PFN1 UBC IER2 CALM1 GADD45B TUBB4B MT-ND4L H2AX POLR2A HMGN1 ANP32B FUS ITM2B LEPROTL1 BRD2 TUBA4A JUNB H3-3B ID2 LBH ZFP36 FOS KLF6 NFKBIA DDIT3 SERTAD1
Column: 42003_2021_2859_MOESM4_ESM.xlsx-Supplementary_Data_2E-Supplementary_Data_2E_DEGs_in_CD8_Naive_between_postSU_and_preSU_groups; 42003_2021_2859_MOESM4_ESM.xlsx-Supplementary_Data_2E-Unnamed_7
Caption: Supplementary Data 2

Genes (183): TUBB4B ANP32B LBH DPP7 RANBP1 TUBA4A SOCS3 UQCRFS1 C12orf75 MATK ATP6V0C JAK1 ABHD5 P4HB RAC1 RASSF1 IFRD1 TGFB1 VIM EFHD2 HEXIM1 KLRD1 EIF5A NHERF1 ATP5F1D UBE2S CCL4 PFN1 PGLS CD47 FAM53C XBP1 NFKBIA RPS4Y1 METTL26 ANXA11 EIF4A1 PCBP2 SNX3 PPM1G PNPLA2 FUS MAP1LC3B NDFIP1 GUK1 SERTAD1 ARF5 EIF4A3 ACTB AMD1 TNF MT2A ARPC5L COX5A EGR1 WSB1 NT5C FCGR3A IDH2 CKS2 COTL1 FOS CSRNP1 PPP3CC HOPX FAAP20 CDKN1A PIM1 IER2 TUBA1B FOSB YBX1 IER3 ARL2BP ARF6 ID2 ID1 SRSF7 CCDC85B GNB2 GADD45GIP1 RHOB POLR2A STK17A JUN RBM17 H2AC25 BTG2 TOB1 SERP1 ZFP36L2 CAPN2 DNAJA1 TMEM160 PTP4A1 GZMK MCUB CITED2 CALM1 RCN2 ACTG1 RAB5IF ODC1 PDIA3 H2AX KLF10 GNLY MT1E MARCKSL1 MYLIP FTH1 DUSP1 GYPC JTB ZC3H12A ARL5A TLE4 SOCS1 TUBB2A PPP1R15A MT1X RPS2 ZFAND5 MCL1 GADD45B SRSF3 DDIT3 FAM174C ZYX MRPL41 ATF3 TYROBP KHDRBS1 PITHD1 IER5 LYZ SYNGR2 ARL6IP4 METTL9 SMCHD1 BRD2 CHCHD10 TBX21 TUBA1C IFNG TRIR H3-3B HMGN1 CDC42EP3 GTF3A DYNLT1 GPR183 C1QBP DNAJB1 KLF2 PAXX PRELID1 PPP2CA HERPUD1 ZFP36 NFKBIZ DNAJC1 KRT10 PTGER2 GRB2 ADRB2 ITM2B MZT2B RCSD1 LRRFIP1 SRSF2 JUNB DUSP2 DYNLL1 NCOR1 MAF1 H2AZ2 KLF6 MT-ND4L MBP NDUFAF8 PYURF MZT2A
Column: 42003_2021_2859_MOESM4_ESM.xlsx-Supplementary_Data_2F-Supplementary_Data_2F_DEGs_in_CD8_TEM_between_postSU_and_preSU_groups; 42003_2021_2859_MOESM4_ESM.xlsx-Supplementary_Data_2F-Unnamed_7
Caption: Supplementary Data 2

Genes (128): ATP5F1D ATP6V0C PPM1G RPS2 EIF5A PPP1R15A POLR2A IER2 CALM1 ARL6IP4 IER5 TLE4 VIM C1QBP TBX21 DUSP2 PCBP2 UQCRFS1 DYNLT1 IER3 XBP1 FOS PPP3CC CD47 METTL9 PGLS PYURF PRELID1 TUBB4B FUS CCL4 NDFIP1 KLF6 CITED2 MZT2B MT2A SRSF7 GADD45B KRT10 S100A9 SRSF2 DYNLL1 RBM17 BRD2 PITHD1 MAP1LC3B DNAJC1 ANP32B GRB2 PNISR EIF4A3 ZFP36 RANBP1 AMD1 CCDC85B DDIT3 CYC1 MARCKSL1 CCND3 ANXA11 IFRD1 PAXX ACTG1 JUN NHERF1 NT5C DDX6 ZFAND5 TUBA1C RCSD1 BTG2 WSB1 ID2 MT1E ABHD5 HMGN1 RHOB MZT2A GTF3A COX5A LRRFIP1 ACTB ARF5 FAAP20 ZFP36L1 TUBA4A DNAJA1 PTGER2 ZFP36L2 MT1X ACAP2 MT1F PDIA3 SERTAD1 P4HB FOSB JTB TRIR ARL5A H2AX PFN1 YBX1 IDH2 FTH1 SERP1 DUSP1 CKS2 ITM2B KLF2 IFNG PIM1 MCUB JUNB ZC3H12A MRPL41 RAB5IF MATK LYZ NFKBIA GZMB TNF TMEM160 ARL2BP MBP RASSF1 CXCR4 GUK1 GADD45GIP1
Column: 42003_2021_2859_MOESM4_ESM.xlsx-Supplementary_Data_2G-Supplementary_Data_2G_DEGs_in_CD8_CTL_between_postSU_and_preSU_groups; 42003_2021_2859_MOESM4_ESM.xlsx-Supplementary_Data_2G-Unnamed_7
Caption: Supplementary Data 2

Genes (124): NEU1 TNF GPR183 GRB2 IER3 DUSP2 CD47 H2AX MAP1LC3B MT2A PPP1R15A CCNL2 TLE4 AMD1 FOSB GUK1 ABHD5 HMGN1 SRSF7 EIF4A3 CITED2 ZFAND5 TMEM165 VIM P4HB PPP3CC MT1X ARF4 CCNT1 ZFP36L2 IFRD1 EIF5 BRD2 NDFIP1 NFKBIA GADD45B HMGCS1 CEP78 MT1E MYLIP ATP6V1G1 ZC3H12A S100A8 HEXIM1 LAIR2 NFKBIZ OSTM1 LBH RPS27 RPS2 DYNLL1 SPON2 VASP MBP RALGAPA1 DNAJA1 SRP14 TENT5A FNBP1 CCDC85B SEC61G FAM53C SLFN5 NUFIP2 YWHAQ PGLS CYRIB PCBP2 SLC38A2 ACTG1 SSH2 SERTAD1 CALM1 FOS GZMK FUS POLR2A ACTB JAK1 JUN DNAJC1 CDK17 APLP2 RHOB KHDRBS1 SLC1A5 CXCR4 KLF2 WSB1 IFNG LYZ KLF6 RPS4Y1 RNF149 NCOR1 TUBB4B ITM2B ZFP36 PRSS23 EIF4A1 ATP6V0C IER2 CAPN2 TOB2 S100A9 DPP7 ADRB2 IER5 KDM6A ACAP2 SYNGR2 SMCHD1 TNFRSF1B DYNLT1 PFN1 RAB5IF RASA2 ID2 JUNB RPL39 LEPROTL1 PTGER2 PDIA3 BTG2
Column: 42003_2021_2859_MOESM4_ESM.xlsx-Supplementary_Data_2H-Supplementary_Data_2H_DEGs_in_DNT_between_postSU_and_preSU_groups; 42003_2021_2859_MOESM4_ESM.xlsx-Supplementary_Data_2H-Unnamed_7
Caption: Supplementary Data 2

Genes (125): KLF6 IER3 TUBA1B MATK IER5 IER2 FOS CAPN2 WSB1 LBH TSC22D3 PAXX HERPUD1 GADD45GIP1 TOB2 POLR2A ABHD5 PFN1 DUSP2 ANP32B XBP1 DNAAF2 HMGN1 ARF5 CKS2 VSIR FOSB KRT10 PRELID1 ZC3H12A IFNG NCOR1 H2AX GYPC DUSP1 P4HB DNAJB1 BRD2 FUS RHOB MT2A ATP5F1D ZFAND5 JUN PPP3CC VIM GUK1 RAB5IF SRSF2 CCDC85B TUBA4A MYDGF IFRD1 YWHAQ ANXA11 NFKBIA ARL2BP MCUB SRSF7 ITM2B RPS2 EIF4A3 MRPL41 C12orf75 MZT2B NDFIP1 YBX1 GTF3A PPM1G MAP1LC3B DNAJA1 TOB1 ACTB H4C3 PDIA3 MYLIP GADD45G MIDN CALM1 ZFP36L2 ATP6V0C RER1 TMEM160 MAL PCBP2 ID2 PIM1 MT-ND4L MT1X ARL6IP4 NHERF1 TRIR SERP1 TLE4 DYNLL1 VCP TUBA1A UQCRFS1 PGLS EIF5A TUBB4B SNX3 FTH1 CITED2 PPP1R15A ZFP36 SPON2 PITHD1 MBP KLF2 DDIT3 C1QBP H2AC25 SERTAD1 COX5A STK17A MARCKSL1 PYURF IDS JUNB EIF5 DNAJC1 CD47 GADD45B PNISR
Column: 42003_2021_2859_MOESM4_ESM.xlsx-Supplementary_Data_2I-Supplementary_Data_2I_DEGs_in_DPT_between_postSU_and_preSU_groups; 42003_2021_2859_MOESM4_ESM.xlsx-Supplementary_Data_2I-Unnamed_7
Caption: Supplementary Data 2

Paper: PMC8617259 (part 1 of 2)
